Paper: PMC10257648
Source: Rummagene, which extracts columns of genes from supplementary tables. Genes are given as human symbols even where the study used another organism, and not in the table's order.

Column: 41419_2023_5870_MOESM1_ESM.doc-1-Gene
Caption: We confirmed NUP98-KDM5A protein expression by Western Blot (Fig. 1D and **supplementary material**)  Materials and methods suppl-final
Genes (10): MIXL1 NANOG APLNR GAPDH SOX2 FOXA1 OTX2 POU5F1 NUP98 KDM5A
